Paper: PMC5732384
Gene lists read by software from the paper's tables and supplementary files (Rummagene). Names were converted to human gene symbols, whatever the organism studied; row order is not kept.

Column: 12906_2017_Article_2044.nxml--Gene
Caption: housekeeping genes with standard deviations of the expression below +/− 1 Cp value (Table **4**)  Relative gene expressions of cartilage homeostasis markers in chondrocytes of patients treated with Pycnogenol® compared to controlsMMP1MMP3MMP13IL1BADAMTS5CTSK
Genes (10): ACTB, CTSK, GAPDH, IL1B, SDHA, ADAMTS5, MMP1, MMP13, MMP3, B2M

Column: 12906_2017_Article_2044.nxml--Target_gene
Genes (6): MMP3, IL1B, ADAMTS5, MMP13, CTSK, MMP1
